Source: Rummagene, which extracts columns of genes from supplementary tables. Genes are given as human symbols even where the study used another organism, and not in the table's order.

Genes (8): RPS20 RPS21 RPS23 RPS24 RPS25 RPS26 RPS27 RPS28
Column: rsos170758.nxml--electronic_supplementary_material_figure
Caption: The results (**table 5**)  Summary of support values for monophyletic genus Anopheles using fast site strippingS20S21S22S23S24S25S264S27S28

Paper: PMC5717642
